Paper: PMC6635373 (part 2 of 2)
Gene lists read by software from the paper's tables and supplementary files (Rummagene). Names were converted to human gene symbols, whatever the organism studied; row order is not kept.

Column: 41467_2019_11004_MOESM2_ESM.xlsx-Profile_42-Unnamed_2
Caption: patients (N = 92) with different disease stages including normal liver (Normal, N = **1**)  Supplementary Data 1
Genes (705): SLC2A3, LIMS1, HS3ST2, ELK3, ZNF827, ARF6, MYADM, NR2F2, IGFBPL1, SLC9A1, BCAR1, GOLT1B, SDC4, GSKIP, ADGRD1, ELF4, ABHD17C, MICALL1, LAMA5, TMC6, NR2F1, TM9SF3, SBK1, TRPC4, BEND6, SIRPA, TP53INP1, ENG, FGR, SUSD6, PML, FGFR2, TMCC2, GNA13, EVC, ABCB5, MRAS, LDLRAD1, EVPL, HOMER1, SELENON, IKZF2, RAB25, S100A3, CORO1A, CLCF1, GABRB2, PGM2L1, WNK2, E2F3, PHLDA2, RNASE2, RAP2A, GPR132, WNT1, IL1R1, TENM4, ZNF707, MAFK, ATN1, HNRNPA0, BHLHE22, BCL11A, LRRC8B, IGSF21, LAMA3, ZNF385A, MOB1B, RABEP2, PIGR, SLC45A4, TP53I11, CTSD, CCDC107, HSPG2, MAPK13, KDM6B, EZR, TYRP1, BARX2, OSBP2, PAK2, STK32C, PLAUR, EGLN1, FHL3, TRAM1, TMEM54, MUC20, PREX1, ZYX, NEK5, PHC2, NCKAP5L, HOPX, SLC16A7, TNFSF13B, MYBPHL, VSX1, HNF1B, ADCYAP1, B3GALT5, PCGF2, ZSWIM4, IRX3, CDH24, UGCG, CYP1B1, PLXNB2, TAX1BP3, WIPF1, ACTG1, PPP2R5E, ALKAL1, CHI3L1, CDR2L, TEX26, C2CD4A, BCAT1, KLC2, PSG8, MAFA, P3H3, LMTK1, EP400, RCAN3, SPIN4, PLXNB3, ADGRE2, LRFN1, SNTG2, OSM, MECOM, BCL9L, PROK2, PDE4A, RHOQ, CACNG4, ZFHX3, TFAP2C, DNAJB14, VPS37B, RNF44, ARPP19, SP6, RASSF9, TTLL9, EIF4E3, MMP11, MBOAT4, ARL4C, FAM219A, YAP1, FZD3, PDGFB, ARHGEF1, LY6H, CLCNKA, CRLF1, DENND6B, RTKN2, BRSK1, CRIP2, TRIM11, SLC34A2, PPP1CB, SKI, ANKRD29, SLC9A5, TSC22D2, EVA1B, GAS2L3, SOX4, MZT1, SRC, CARD10, CILP2, CA8, CYYR1, SPI1, SPINK1, NLGN2, DNAJC5B, PTP4A1, ITGAM, TNFAIP6, ADAMTS4, IL11, CSPG5, LPAR2, RARA, LRRFIP1, CHMP3, SPINT1, LRRC73, YWHAB, LYZ, CAPN1, ATP6V0C, WWTR1, TMED3, FOXC2, NDE1, VWA1, TGOLN2, ZFP36L1, MSX1, ANXA13, NEIL3, SLC34A3, SLC36A4, VSTM2L, SH3YL1, FBXO30, MFAP5, DRAM1, TMEM121B, RAB19, KRABD3, ACYP1, CCNO, ARPC5, B3GNT5, ARHGAP40, APOBR, PXN, ARL15, PGAP4, TOR4A, LMTK3, ANKRD33B, TSC22D4, RB1, KCTD1, F2RL1, ANKRD18A, SOCS4, TAPBP, CCNG2, GFAP, MYRF, ARHGAP4, DIRAS1, PCDH19, KHDRBS1, SLC16A8, CORO7, CELSR2, FAM169A, GPC1, RORB, NCOR2, ASPNAT, PLAAT5, NLRP2, ERO1A, PPARD, MCF2L, BSPRY, RHOV, MIDEAS, SPCS3, CANX, FKBP1B, LARP6, UNC5B, CA3, CLIP4, CNGB1, CRLF2, LRP1, IRF2BP2, TPBGL, DMWD, PTPN23, CTXN1, LMNA, RAB6A, TSLIG3B, MOB3B, MBD6, COL6A5, PAK6, TRIM59, NRXN2, SLC41A1, CDKN1A, IQSEC2, GOLGA6L10, SLC52A2, CD37, TFEC, PPP1R14C, MINDY4, ACLY, VPS26A, KREMEN2, TNRC18, SLC6A9, SYT16, RASAL3, CDCP2, SYT8, GABRB3, MAPK15, TLCD3A, FAM43B, RAB3D, IP6K3, SPINT2, FMNL1, LILRB3, NPY4R, BHLHE41, SLC6A17, CCDC88B, PIM3, PPP1R18, ADD2, SIX1, PALM2AKAP2, ALDH3B1, KIFC3, YWHAH, RGS17, STX19, TP53, SMPDL3B, CYB5R3, TNS1, STAT1, DNAI3, MARCKS, MMGT1, FSIP1, MMP10, MCL1, RTL8A, PDX1, CCDC74A, SYT3, ZDHHC1, SPNS2, FGF12, SLC22A31, ADAMTS10, FRMPD2, KMT2D, NPHP4, GNA12, VASP, DNAI7, ATXN2L, ASPHD1, FCHO2, COL13A1, LRRN2, MIER2, MEF2D, PM20D2, ZNF703, VWC2L, SLAMF8, LIMK1, MYBPC2, INSL3, COL10A1, CBX5, TOP1, PKP3, LAD1, C5AR1, GMIP, CACNG8, MAB21L3, TLE3, ATL3, NBEAL2, CCL20, HES1, SLC7A11, DNAAF19, GPBAR1, PRR15L, TTYH3, MORF4L1, NPAS2, GRIN2A, MMP25, KRT80, CBX6, ALKAL2, ZDHHC2, EPCAM, SBNO2, EFNA3, COL23A1, NUAK2, SKAP2, SCAMP4, TMC4, SCNN1A, SCIN, VOPP1, ELK4, SLC12A4, MMD, DRC10, SAMD4B, ZBTB4, CD164, BAG3, SOX17, GATAD2A, CLIP3, SLC6A8, FOXO6, TRIM6, ID4, CKMT1A, SACK1F, SPRED1, HAS1, CDC42BPG, CMKLR2, KCNQ1, HUNK, TMEM184B, ILDR1, CHSY1, SERPINB9, APOBEC3H, TTYH1, ADARB1, IQANK1, TLR7, SHISA9, SKIL, WNT7B, DSTN, FOXF2, ARHGEF19, LAIR2, OLR1, RNF157, UBALD2, MAPRE1, OVOL2, CIC, RARG, CITED4, RARRES1, DTNBP1, AGAP2, ETV6, CHIT1, ISL2, OSTM1, HK2, RUNX1, SULT2B1, EML2, EIF1, PRRC2A, CCL18, PABPC1, CMIP, CSNK1D, TWIST1, EGR3, ATF3, R3HDM4, RUSC2, ADAMTSL2, TSPAN8, AGRN, CEACAM3, HAGHL, MUC6, HSPB8, SNAP25, MNX1, ITPKC, MNT, TCF15, SYPL1, PCDHA4, STXBP1, TBL1XR1, MDFIC, PPP1R13L, TMEM65, SLC8A2, PIP5K1C, ACE, EPHA6, BRD3, ARHGAP39, VPS37C, HOXC4, OXCT2, REST, TFCP2L1, SYNGAP1, MAP7D1, KRT6B, RIBC2, HNRNPA2B1, RASSF3, RAI1, NFATC1, SAMD11, CLIC6, MARK2, ITGAX, PRKCD, SLC13A1, DOCK8, HIC1, CSF1, SIPA1L3, CDC42EP1, HES4, GATAD2B, GNA15, TRIM67, CLDN8, ADGRG1, SETD1B, DENND3, USP14, ST8SIA4, BICDL2, HOXB5, DGKI, BGN, MMP23B, SGCB, RIN1, DDX53, CCDC6, ATP13A2, PF4V1, CBFB, UBE2D1, G6PD, MB21D2, FSD1L, FERMT3, ARHGDIA, QKI, SP2, NTRK1, SEMA6B, NOTCH1, PRR36, NXPH2, ADGRE5, PIK3CB, GNG4, STRA6, MAP9, PLA2G4F, HLA-B, SOCS3, TNFRSF12A, ITGB2, GGT5, CDCP1, DSC2, EPHX3, ARHGAP23, RALA, SYN1, HNRNPA1, ADA2, CYP26C1, CAPG, LAPTM5, GLRB, EFNB1, CNOT6, B2M, NRSN2, ACER3, ARHGEF18, SPATA12, HNRNPA3, TWSG1, PTP4A3, SCAMP5, GALNT4, TREML4, KIF5B, FAM174B, CAV2, CDH15, SORT1, FZD1, TBC1D30, NAP1L1, DNAAF4, ASRGL1, CST6, KRT20, MIDN, RCN2, WDR26, TRIM46, KLHL35, RIPK2, PCDHA12, EEPD1, ARMC3, FGF23, SDCBP, BLM, NKD2, SPDYE5, CFAP184, KMT2B, AP1S3, MINDY2, DMPK, LIPE, SNURF, SOX9, BMPR2, CASZ1, CALB2, HCFC1, MEX3B, AEBP2, MAP1S, CEP295NL, DEPDC1B, PLK3, SLC16A3, SERPING1, CSGALNACT2, TMSB4X, TIMP2, INSRR, ZMIZ1, PTBP3, GCA, CIMAP3, ENTPD2, XKR6, HMGA1, GMFB, SPATS2, TES, MAP1LC3B, PAFAH1B3, ALOX12B, BEX5, LRP12, CBR3, RCC2, TNXB, AMOTL2, ICAM5, CCDC120, PIK3R6, TMEM240, CNOT12, UBLCP1, NHSL3, ATP2A3, SLC18B1, ETNK1, SLC43A2, GARIN5B, FZD6, RELB, CSF2RB, IKBIP, GASK1B, VGLL1, MMP24, TGFB1, NLRC5, CUEDC1, PTPN12, SEMA4D, GDF15, BARD1, ACTR2, MAPK7, NECAB1, PCYT1B, SLC35E4, MOB3A, CBL, DPYSL4, RIPK3, LRRC32, CLDN7, SRRM2, UBE2B, TMEM125, SYNGR3, CD300LF, PTGER1

Column: 41467_2019_11004_MOESM2_ESM.xlsx-Profile_49-Unnamed_2
Caption: patients (N = 92) with different disease stages including normal liver (Normal, N = **1**)  Supplementary Data 1
Genes (364): LBP, AIFM2, CEP170B, ARID3A, SACK1G, ATP8B1, ABCA7, LGALS4, MND1, MAP3K9, NOD2, TIGAR, SHCBP1, GPR84, TP53I3, ATP6V0A1, PTPRU, TTC22, EDA2R, PKMYT1, FAT2, GORAB, FGF17, CHPF2, IFI30, TFRC, ENTREP3, SPIN2A, DOCK6, POLR2A, LINGO1, TRIM14, GOLGA3, TNFRSF9, SACK1H, CREB3L3, LILRA6, GOLGA6L4, SLC12A7, FOXK1, MYH14, MPZL3, TRPV4, TUBB4B, PYCR1, ARHGAP11B, CD151, CYP27B1, SLC35C1, GSE1, TBC1D16, EPHB3, ZDHHC24, OR52K1, MANF, EPDR1, ZFP69B, CRCT1, ATIC, SAA1, FSTL4, GPR37L1, LAMB3, MLXIP, IL1B, ABCC10, CA12, PITPNM1, ASIC5, HSPA4L, RELT, MEGF8, CRMP1, EPO, SAMD5, CELSR1, GK, NXPH4, BEND3, SRCAP, KPNA2, CPNE4, CEMIP, GIPC1, CKAP4, SSH1, TRIM47, TMEM191B, TPP1, RFX4, TMEM263, UBE2T, LRRC59, TNFSF9, SH3BP1, PSG6, FABP5, NFKBIE, CYB561, PLBD2, CGAS, SLC2A6, MELK, MAPK8IP2, HORMAD1, AKR1B10, CBX2, TDRD15, LENG9, PIK3C2B, CLEC19A, SPATA21, P4HB, AKR1B15, SEC16A, RGS3, PCNX3, EPPK1, AP5B1, CASP5, HM13, HTR2B, ANO10, NIPA1, GDA, TUFT1, TMEM171, HSPA5, SLC25A35, PSME3, LPGAT1, CFAP157, PPIC, PERP, INF2, ZNF618, ITPKA, OR10A2, TMEM265, TUBA1C, TREM2, SCRIB, CACNA1D, KIAA1671, KRT18, SLC4A1, CLCN7, APBB3, TLCD2, CFAP99, KDELR3, CSTB, OR10A5, CS, TYMP, REEP4, PTPRF, TMEM214, DYNLT4, STX16, TSGA10, OCLN, CLUL1, VARS1, ATP2A2, TNFSF14, INHBA, NACC1, PODNL1, KRTAP5-1, ABCB1, CDC7, GFPT1, SRM, E2F2, CPLX2, ITPRIPL2, SHROOM1, BCL3, LONRF2, TMEM74B, PLK2, PLEKHH1, SMCO2, HTRA1, TMEM150B, CDC25B, PRAMEF4, TMEM217, HIGD1A, GPRIN1, MORC4, ABCB4, FABP4, GPR25, TM4SF4, MAP2K3, CIMAP1C, VWA7, SLC12A8, NPBWR1, PI3, DISP2, ABCA2, INSYN2A, CIP2A, TRAF2, HOXA2, HELZ2, ATP6V0D2, PRXL2B, ADAMTS14, ADM2, SLC36A1, SDC1, FCGR1A, UNC5A, ELFN2, DIAPH3, MADCAM1, DPP9, CAP2, CDC6, SHB, CCND1, OAS2, CEP55, SHANK2, CIDEC, COL5A3, FUT6, GREP1, SHTN1, SLC35G2, GAL, RRP12, PLOD3, ENC1, ARHGAP11A, ACHE, KIF23, SLC22A12, PNPLA6, NRIP3, RNPEPL1, ANKRD52, APOA4, TRPM4, PRRT3, RELL2, TXNDC5, ZNF296, TMEM92, DTNA, GBP3, C2CD2L, KIF18B, UHRF1, IER5L, CDCA2, TMEM190, ARSJ, VSIG10L, NECTIN1, TJP3, IKBKG, MYBL2, ATP6V1E2, DNAH3, E2F8, LRRC66, SRCIN1, DBNDD1, TOX3, CCDC13, USB1, ZDHHC23, VNN1, IL32, ADAMTS7, CLDN2, TRIM31, ZFP57, ANO8, MTMR11, MMP15, TUBB2A, IFNAR2, DPP3, SPOCD1, ATP9A, CDK1, MAFG, IFFO2, SLC27A4, PLEKHA8, MTFR2, ANKRD30BL, ARF4, B4GALNT1, IQGAP3, DUSP8, PSG5, AEN, ABHD4, WWC1, RAB42, GPX2, EYS, RHO, LACC1, CDCA7, SERINC2, CLDN3, BCAN, CEACAM1, ORC6, MGLL, TMEM45B, UNC5CL, ZFHX2, TARBP1, TAP2, ENTPD7, CHST9, CTNS, PAGE4, PUS1, TXN, ARHGEF16, WNT9B, SATB2, TPRN, OSCAR, ZBTB33, SSR1, CYCS, BTBD19, TREML1, SEC61A1, TSPO, APOBEC3B, FDCSP, OAS3, HPS5, TICAM1, PAX8, SPTBN5, FAM110A, NUP62, EID3, MYBPH, TNFRSF11B, TRIM15, HNRNPAB, SLC5A10, IL21R, ECT2, EEF1A2, IFI6, RETN, NUF2, SAA2, RMI2

Column: 41467_2019_11004_MOESM2_ESM.xlsx-Profile_48-Unnamed_2
Caption: patients (N = 92) with different disease stages including normal liver (Normal, N = **1**)  Supplementary Data 1
Genes (186): MBOAT7, ZNF683, RRM2B, PLA2G4E, BCL7A, SLC2A5, UCP2, DRC1, PPP1R9B, ELF3, TLNRD1, ZMAT3, ARHGEF15, LTB, RTN2, KCNC3, SLC6A7, ARTN, FBRS, TTLL10, CACNA1A, BBC3, RPS27L, TMEM154, PRKACA, UPK1A, REG3A, BAK1, NAT14, ADGRL1, REM2, MPZL2, CAPN13, SMIM17, KLHDC7B, BICRA, GLIS2, CNFN, APOBEC3A, CNTNAP3B, GPR27, GRIN2D, QRFPR, IER5, DOK7, HCN2, RTN4RL1, EPN3, RTEL1, OVOL1, SOX18, CHODL, FCGBP, ABTB1, EEIG1, ARID1A, SLC49A3, SH2D3A, CATSPER1, SYNPO, MACROH2A2, SPTSSA, SLC12A9, DUSP9, ZNF750, CLDN9, PSRC1, RAP1A, IRF2BPL, IGFBP4, PCBP1, GNB2, KLC3, MUC12, RALGPS1, RNF212, PTCHD4, HLA-C, SMNDC1, CSNK1E, CHRNA6, CBX4, INAFM2, RPS6KA1, S100A2, RSPH14, GMNN, MGRN1, TMEM145, ADGRB1, PRR12, MYEOV, GAS6, CASTOR2, KLF16, FSCN2, IL4I1, VAMP2, GPR35, RPRML, BAX, TMED7, PABIR2, FAM171A2, APBB1IP, TUBB4A, CLDN6, SRRM1, NFIC, EEF1E1, GRIN3B, LRRC43, ANP32B, LTBP3, PHLDA3, VASN, HDAC11, UBE2U, PPM1N, ZBTB7A, PLPPR2, RBPMS2, BCORL1, NPM2, SEMA4B, SGPP1, CTDNEP1, NXNL2, NOVA2, PWWP2B, SCAF1, ZNF865, PPDPF, HOXA4, COX6B2, FOXP4, EDN2, RIPK4, MESP2, DNAAF1, SH2B2, ERICH5, DUSP7, PCBP2, CX3CL1, SAGE1, DYDC2, ARHGEF35, ADAP1, PSCA, PNPLA5, DACT2, JUND, REG1A, KCNAB2, TBC1D10B, KCNK1, NPEPL1, ESRRB, RIPOR1, H3C8, GPR4, KRT83, OTX1, PLEKHO1, C1QL1, CHAMP1, CDH16, CENPW, VAX2, FBXL16, LHFPL3, CASKIN2, CDC20B, LHFPL5, COL18A1, MSI1, RASA4, MMEL1, CCDC97, CXCL11, PRSS27, ETV7, NFKBID, SPATA18, BCAM

Column: 41467_2019_11004_MOESM2_ESM.xlsx-Profile_34-Unnamed_2
Caption: patients (N = 92) with different disease stages including normal liver (Normal, N = **1**)  Supplementary Data 1
Genes (266): TMEM225, SACK1C, HESX1, THEM5, CIMAP2, SPINK7, SLC23A3, PPARA, CABP7, TRIM55, APOC3, LYPD2, UFSP1, TSPEAR, UGT2B11, HYPK, C2CD4D, OPN1SW, AK4, ANKHD1-EIF4EBP3, KDM8, HYAL3, OSGIN1, KNL1, SHH, SNCAIP, ZNF648, TRPV1, PPP1R27, ZDHHC19, BDNF, ACTR3C, GUCA1B, FSTL5, SEBOX, GLDC, CEL, IFRD2, CTAGE9, TMEM176A, RLBP1, SLC7A10, LRRC74B, DRD5, CFAP57, SPACA7, SERPINE3, TAS2R8, KCTD6, NR1H4, SORCS2, NCR3, ABCA4, ABCG8, SPAG5, GSTT1, H4C2, TTC31, CRYM, EMC9, RAG2, DENND2C, ERVH48-1, SLC12A5, SAA4, ABHD12B, SLC47A2, SLC22A3, TMEM266, COX20, UGT2B4, IAPP, ADAM20, SIGLEC16, HCRTR1, TRO, ZBTB32, ESRP2, ACTL6B, CYP2C18, MPDU1, RNF43, TMEM74, CSF2, SRMS, DYNLT2, ZNF563, H1-1, GLTPD2, ASB15, FAM186A, TARBP2, LRRC4, NCAN, CTXND1, FBXO43, NUDT8, H4C11, TAS2R10, TBX10, PARD6A, TMEM82, MTCH2, GPR45, NR6A1, GNAO1, CRH, KCTD21, ATP4B, CCDC70, FAH, SLC45A2, OMP, ENDOV, PPBP, ABCC6, ETFB, CALCB, MON1A, SKP2, ATP7B, GLT1D1, MYORG, CRIP3, VIP, TMEM176B, POP7, ZSCAN22, SLC33A2, ARMC6, ETV2, MCCD1, CABLES1, ART1, NAPSA, SLC25A41, GREM2, FER1L5, PRKAG3, ACAA2, CD36, OIP5, ACOT4, CROT, TMEM8B, FMN2, REP15, SYPL2, COQ6, ENTPD5, GGH, STBD1, CPN2, SLC4A9, PLA1A, PLCZ1, OR2B6, ENDOU, PRB4, GUCY2C, TOMM40L, SERPINA10, TAS2R9, GEN1, TIMELESS, CRYBB2, MTTP, NTN1, TAS2R42, SLC25A34, ACOT12, THOC3, OR52I1, SERTM1, CATIP, FAM221B, KCNC1, GALR3, BCL2L14, NXF3, CLDN20, PRAP1, ACBD4, FAM170A, EVPLL, AKR1C8, SLC25A42, TLX1, TPRG1, CHST13, TPST2, GTF2H2C_2, TAS2R20, TMEM79, MANSC4, MEPE, GALT, PFKFB1, PDZD9, SCML2, CRX, METTL21C, AUNIP, STX1B, SLC19A3, ANKS4B, ELL3, FOXD4L3, C1QTNF9, PRDX4, CALB1, CORT, IFI27, RTP3, NAPRT, RNF222, RAD9B, SPATA31F1, DECR2, TMEM205, DMRTA1, CIMIP2A, ADAM21, QRICH2, TRIM66, ENTPD3, SLC30A10, OPN5, PRODH2, TMEM53, SIGMAR1, SLC28A1, SYT4, ZNF726, UGT1A1, AMIGO3, CHRNG, ACOT2, TAS2R50, CPA1, TXNRD3, THPO, ECHDC3, RDM1, CNTNAP4, PDZK1, MYL4, LRCOL1, CAPZA3, PKD1L2, SLC25A47, AS3MT, POLR3G, CNTF, CRYBA1, SLC22A7, SYNE3, NRAP, TIMM8A, BNIPL, GRM1, LRIT3, TRPM8, UGT1A7, SPATA1, GRHL1

Column: 41467_2019_11004_MOESM2_ESM.xlsx-Profile_31-Unnamed_2
Caption: patients (N = 92) with different disease stages including normal liver (Normal, N = **1**)  Supplementary Data 1
Genes (199): SLC45A3, STKLD1, AKR1A1, SLC14A1, ACKR5, MCRIP2, PSPN, TBX3, DLEC1, RHBDL1, CAPN5, CERS4, PDE11A, RSAD2, CTCFL, LRR1, GSTM1, TSSK6, CLCA1, CD302, PTMS, GALP, NTN3, ARL4D, LCT, COX8C, FABP1, NSDHL, LRRC9, KDM5D, THEM6, UGT2B15, ZNF517, SPATA31E1, SCRT1, FNDC5, FBLN7, ECI1, CBY3, ISM1, CCER2, MSRB1, SLC29A2, COX16, ACKR4, TNNI1, H3C10, FSCB, GSTO2, IGSF9, UNC5D, MPLKIP, PRG4, INS, NR2F6, PYGL, TMPRSS9, IRS1, NPB, SYT7, KASH5, UBE2QL1, H4C12, CFAP65, CALML3, R3HDML, TMEM186, PPP1R3C, TMEM238L, RFPL1, ZNF837, SDR9C7, LEKR1, LINGO4, TSTD1, MIXL1, SYCP1, RHD, FBXO27, TUBA8, ACY1, CHADL, RNF186, C1QTNF4, TMEM187, SPTLC3, APOA1, SERPINA9, LRRC31, RAPH1, FBXO48, PALM2AKAP2, TMEM121, SLC6A2, HSD11B1L, PTH, MPPED1, TSGA10IP, SPINK6, PAOX, D2HGDH, IGFLR1, ELOVL6, EMX1, UGT2B10, MPST, GPR137C, SLC22A2, MLNR, IGFL4, SYNE3, APLNR, PRG2, ESPN, SLC27A6, CYP4F22, SOSTDC1, NPIPB15, SP5, EPX, GUCA2B, ECH1, FUT9, CPOX, ACR, TSPO2, LIPG, RFNG, HTR2C, ZNF784, FOXA1, FBXO17, MRPL41, ENTPD8, SLC19A1, SOX15, CHID1, COL9A3, SAPCD2, OR51I2, CRLS1, MTHFS, GNG7, ZBTB39, SKIDA1, HPGD, RFX6, ANKRD40CL, INHBC, NEUROD6, PCP4L1, KCNA4, TRIAP1, IL17RE, HACL2, CA1, SPHK2, LOC728743, RPEL1, ACADM, CDH4, H2AC21, PIRT, TMEM169, WNT5B, LAG3, GCK, PPP4R4, ASIC4, H2BC5, CSAD, PILRB, LRRC3, EXOC3L4, EXPH5, CSTA, CCL27, MVK, SCP2, OR10J1, CDX2, DSG4, GADD45A, CBFA2T3, TEX38, TAC4, MAMDC4, ALX3, NPW, TK1, TBL1Y, LYZL1, KIF4B, DGAT1, SLC29A4, SNTB1, ANKRD39, PMVK, AMACR

Column: 41467_2019_11004_MOESM2_ESM.xlsx-Profile_18-Unnamed_2
Caption: patients (N = 92) with different disease stages including normal liver (Normal, N = **1**)  Supplementary Data 1
Genes (408): RGS10, SLCO5A1, APH1B, PLXDC2, MYLIP, ZBED2, CSGALNACT1, MORN3, CCL21, LRRC56, GATA6, PDE4D, PDE9A, RNF39, CARMIL2, SYNPO2, CNTN4, CD47, PRKCQ, PRDM1, ZFPM2, IL6ST, KCNE1, GPR183, CTSK, TPT1, SEMA3A, PFKFB3, PNMA8A, PTPRC, WNT9A, LDAF1, SOX30, FEM1C, CD40LG, UPK3B, HRH2, ICOS, HEYL, ELOVL4, CDH3, OR52N4, USP27X, RNF122, COX4I2, KLRC2, IL18R1, SPACA6, NR4A2, CLSTN2, PTGER4, FAM131C, CYRIA, FUT1, NIBAN1, LDHB, KLRC3, SIGLEC14, TMEM236, GSDMA, ODAD4, BCL11B, SAP30, CFAP92, TNFRSF4, CHI3L2, FPR1, PARP8, ARHGAP44, ZNF430, FOLR1, PURG, RGS1, PIK3IP1, KIRREL3, CMTM3, PNMA2, TWIST2, CLEC4E, CASR, RGS22, PRELP, SH3BGRL, OTULINL, RPGR, CTTNBP2NL, F3, IRS2, LCP2, KIAA0513, GALNT3, INPP5J, GALNT12, ISLR, SFRP5, PAG1, EMB, DTX3, SPRY1, GABRA4, CCDC184, COL8A2, EPB41L3, HDGFL3, TBX2, PPP1R12A, NME5, BTG1, CRIP1, STK17B, MITF, JADE1, STEAP4, GREM1, MCOLN2, OGFRL1, ADCY3, ASAH1, ARL4A, PLEKHA2, TMEM132E, IL20RA, PNRC1, TDRD1, IQGAP1, MYO10, TAGAP, PRRT1, PIP4K2A, FAM177B, RBBP8NL, AJAP1, CALCRL, SLC35F2, DIO2, CD3E, CCN2, PLEKHG4, PLB1, PDGFC, AXIN2, PSTPIP2, EDNRA, TMEM88, STON1, CLEC7A, DCN, LTBP4, ZBTB38, SYTL3, KLHL6, CNN2, CD163L1, CYBRD1, RAI2, OLFM4, SLC25A36, CDC42EP3, INPP5D, CDH17, PPP1R15A, SFRP4, CLIC5, GJA1, CCND2, EVI2B, SFTA2, WTIP, DENND6A, FAM89A, SH2D2A, JAML, XIRP1, ADAMTS1, PNMA8B, PPIL6, HMGA2, LCNL1, SLC5A1, MARCKSL1, ZNF888, ISYNA1, SLITRK4, C1QTNF1, CNOT6L, PTX3, ZEB2, TACC1, CHST15, LRCH2, PI15, KLF6, JPH2, SIRPG, SIGLEC10, KCTD12, MYH4, RASA2, DLG3, PELI1, BASP1, ADGRL4, CRTAC1, IGF1R, OTUD7A, F2RL3, SV2A, LRRN1, CSF2RA, IFI16, CBLN1, NYAP1, AREG, FOSB, CD3G, NR4A1, SLC16A6, SMCHD1, ALOX5AP, CSF1R, PTPN22, CD74, XYLT1, MAP3K8, KCNK2, EVI2A, S1PR3, ZFP36, DUOX2, FGF18, THEMIS, SMIM31, WNT10B, GRAP2, RUNX2, LATS2, BNIP3L, ZMAT4, TCF4, SPATC1L, ENO2, ARHGAP15, TGFB1I1, CXCR2, LDLR, PLPP4, TMEM204, APOBEC3C, ELF1, LURAP1, GHRHR, CCDC160, PBX1, OLAH, MYOZ2, JAM3, IL18RAP, DOCK11, CXCR4, IKZF1, ANGPT4, CCND3, USP17L2, FOXC1, DSC3, ARRDC2, RUNDC3A, ARMCX1, MUC5B, PMAIP1, HSPB7, CRACD, DKK3, ATP13A4, ADAMTS18, ASPN, TNFSF12, DKK2, RIN2, GPR26, CTBP2, ALOX15B, CLEC4D, CFAP45, FMO2, RHOH, ARHGAP18, KCNJ16, ZNF185, RGS5, TLR5, ATP1B2, PDGFD, PAPOLG, LINGO3, CCNI, RADIL, CSPG4, ZBP1, LY75, IL34, CCL19, SSH2, TXNIP, CLEC2D, TINAGL1, RASSF8, GAB2, ZNF883, RELL1, CYS1, ZNF699, GPR171, PCDHA3, SYT11, KLF4, ARID5B, STYK1, CELF2, CPE, EQTN, ETS1, CAV1, METRNL, CMTM7, CACNA1I, CLSTN1, SYNGR1, CPM, SIGLEC5, P2RY1, FAM163B, JSRP1, SRGN, AFF2, SHISAL2A, PCDHA6, TLR2, MPP7, CYTH3, TRERF1, CD163, CARD11, CD209, TNFSF8, SLC26A9, DGKA, FRAS1, OBSCN, NCK2, PLCXD3, PIK3R5, GUCY1A2, GPR156, FOSL2, SGCA, OSBPL5, RBMS3, ANKRD65, ADAM28, PPP1R36, PIK3CG, FLI1, B3GNT7, PIK3R3, MEF2C, IGSF9B, SLC1A5, LCN10, GNB4, MS4A4A, PCDHB9, CASS4, CBARP, CCDC3, RBM11, FAM117B, SNAI1, NLRP3, SIRPB2, PCDHB16, FUT3, SEC14L1, USP43, WAS, FXYD2, ZAP70, PTMA, A4GNT, CD84, ACAN, LRRC4B, THEMIS2, RNF175, SIX4, TMEM132C, HIVEP2, GPD1L, RAB31, SYN2, COL9A2, VWA2, MTHFD2, HDAC9, CXCR1, MCUB, SELPLG, TOX

Column: 41467_2019_11004_MOESM2_ESM.xlsx-Profile_7-Unnamed_2
Caption: patients (N = 92) with different disease stages including normal liver (Normal, N = **1**)  Supplementary Data 1
Genes (288): KCNT1, PPP1R9A, RASL10A, UNC80, DNAJC18, TYRO3, TFF3, RCAN2, DSE, HIF3A, ARRDC5, CADM3, SOX8, PAK5, HOXD4, MYH10, PLAT, CAVIN3, AKAP13, KLF7, FBLN5, LMOD1, SGCD, ZNF532, GLT8D2, ST18, KL, ZNF43, PDE1C, ITGA10, CCDC148, PARM1, HAND2, MAPK4, SLC44A2, ADAMTS3, SLC4A7, MEDAG, CA4, NDN, ELN, PCDHB5, SLC45A1, GAB3, ADAM23, TRPC1, NAP1L2, ANK3, HCLS1, IFT57, EVA1C, ITM2A, SMIM10, FAIM2, CNTNAP3, CRYAB, COLGALT2, PPP2R2B, SLC1A3, PRDM5, SPEG, SLC6A19, PCDHB12, FRZB, LAMP5, TBX1, FUT8, SLC26A4, C2CD4C, USP11, FXYD5, ST6GALNAC5, LAYN, RASL12, ARMCX2, FGD2, PTPRQ, RNF112, B3GALNT1, SALL2, ZNF665, BEX4, CHST3, TCTN2, CCDC71L, GATA2, NHS, PTGDS, DNAAF11, FZD7, SLC24A3, RGS7BP, MYH11, TIPE3, CNN1, PCDH7, CRACDL, RGS11, COLEC11, MYL9, SLCO4A1, HYAL2, THSD7B, PCDHB3, FILIP1L, CPEB1, CTAGE6, BEGAIN, ANKRD22, SPATA6, RERG, CPEB4, KCNA6, PLEKHG4B, SYCP2, MARK1, PCDHB4, DZIP1, ZNF391, MUC1, PTPN13, MMP28, KCNE4, MDH1B, GPR20, CHIC1, TMEM130, ICA1L, MMP16, GPR63, SLC25A12, INMT, SSPN, HEPH, ZC3H12D, ZNF83, ERP27, FOS, ADAM32, CORO6, RGCC, TCEAL3, CFAP91, NEDD9, TAF4B, GPR150, RBM44, SCRG1, SMIM3, HSPB2, SHISA3, EPB41L1, SYNC, IRAG1, PGR, GDNF, HEY1, PLXDC1, SIGLEC8, MSRB3, CBLB, PLPP7, POU2AF1, MGAM2, RFTN2, PIP5K1B, AKT3, ZNF439, PKNOX2, PDZD4, PRKG1, MALRD1, PTGER3, HTR7, BCL2L15, CPXM2, PTGES, TNIK, ASAP2, PWWP3B, FRMD3, OXCT1, NEXN, RNASE6, MFAP4, PCDHB15, EGR1, CCDC8, IL17RD, TLL1, PABPC4L, GRPR, VEGFC, EBF1, ADORA3, ZNF486, MYC, NPHP1, MGP, MAP3K6, PHC1, TIMP3, PAM, P4HA3, CDH19, ZSCAN23, SCML4, ZNF85, KIT, IRAK3, PLCL1, TSHZ3, ADAMTS15, ITGA8, KIAA1755, TSPAN2, FCRL5, EPB41L2, ZNF462, TPPP3, VSIG1, PDLIM4, MAPK10, GRIP1, NAMPT, MYOCD, OMD, UNC5C, PBX4, SHROOM4, APCDD1, PLA2R1, ADRA2C, COLEC12, MZB1, ARHGAP6, TENT5B, PLEKHB1, SYDE1, PLCB4, ATP10A, FBLN1, EPHA4, DOC2B, PLEKHG5, RAVER2, LHFPL6, ANKRD44, ALDH1A3, KCNJ15, FAM171B, PCDHB10, SCGN, MX2, VENTX, LYPD6, HTRA3, CSRNP1, PDE3A, GPX7, LDB3, ST3GAL4, NLGN1, KLHL30, PCDHB7, RBMS1, CLMP, KCNIP1, PLA2G5, GALNT7, BEND5, PKD2, SCN3B, CDH13, GRM3, RAB34, LRRC70, PRRX1, MT2A, BOC, PCDHB11, NRXN3, RTL1, MPPED2, KY, CRISPLD2, SPARCL1, PHLDA1

Column: 41467_2019_11004_MOESM2_ESM.xlsx-Profile_21-Unnamed_2
Caption: patients (N = 92) with different disease stages including normal liver (Normal, N = **1**)  Supplementary Data 1
Genes (316): PDLIM3, VIM, ATP8B2, ITGBL1, KCND2, RYR1, FCGR2C, IGFBP5, MILR1, STEAP2, NPNT, DCLK1, ANKRD36C, GALNT17, MINAR1, GALNT5, LAMB1, MPP3, STAB1, GLI3, RECK, HK1, PAQR8, COL15A1, TRIM17, SPRY4, SMOX, EFEMP2, BBS12, CARMIL1, HSPA12A, CERCAM, LEF1, COL7A1, PDPN, EBF2, FLNC, PROM2, CACNA2D3, CEP126, LBH, POU2AF3, ROR1, ADAM12, STAMBPL1, ZCCHC18, ZNF320, PLAGL1, JAKMIP3, MLLT11, SAMD15, LGI2, CPXM1, C7, PTPRG, NLRP1, COL6A3, SLC2A1, RND3, SMARCA5, SLC38A2, OTOGL, ZNF454, MMP19, MLLT3, GDI1, BNC2, FAM171A1, FBN1, MTCL3, MUCL3, NMNAT2, MFAP2, COL16A1, RAB38, TRIM9, MYCBPAP, GPCPD1, TNFRSF19, EDIL3, RAB9B, CCDC110, ROBO1, BEX2, VCL, NCS1, KCNN4, CCDC102A, SMOC2, PMP22, RASL11B, RHBDL2, CAVIN1, CHRFAM7A, CHST4, PCDHA9, EHF, TNFRSF11A, PRR15, LYPD6B, SIGLEC12, NOX4, RTL8B, DOK5, ATP2C2, LOXHD1, KCNH8, TMEM67, FERMT1, GCSAM, CTSE, ITIH5, FKBP10, MCAM, PCDHB14, VANGL2, TRPA1, FLRT2, SLC6A20, TEX9, ZG16B, ADAMTSL1, DPYSL3, PLCH1, FSTL1, NBEA, C1GALT1C1L, CCDC80, CPNE5, DOCK9, OLFML2A, TRPC6, SPECC1, PCDHA11, TMEM108, PRR16, SLC1A7, GULP1, CCDC136, MDGA1, USH1C, SULT4A1, ZNF521, ENAM, TPGS2, TPBG, FAM81A, KRT19, TUBB2B, TEAD2, COL4A3, NOVA1, SFMBT2, PKN3, SVEP1, NACAD, ZNF215, NTM, PHEX, PALD1, ZNF711, IFI27L2, RBM24, ENTREP1, TUBB6, AMELX, HSPA2, NFATC4, CACNA1C, MLF1, PYGO1, PRDM16, AGPAT4, LRRIQ1, FCHSD1, LRRC49, EPHA3, KHDC1, CCNI2, CCDC141, KCNS3, PPP1R14A, ADM5, TGFBR2, ODF2L, INTS6L, UTRN, MFGE8, CA9, KCNN3, PHLDB1, SPOCK1, MAP2, GAREM2, AHRR, CLDN18, CARD6, FMOD, CD200, ANKRD13B, SEC14L6, COL6A1, SPARC, LDLRAD3, ANXA1, SEMA3C, SNRPN, ODAD2, TRIB2, NEO1, TMEM119, DYNC2H1, COL4A4, TRAF5, HTRA4, LRRK1, PCDHA5, PTPRM, SUSD4, OLFM1, NNMT, HBEGF, TPM2, CDH11, COL14A1, SCRN1, HIF1A, IL15RA, CXCL3, ZNF730, SGPP2, TESC, PAK3, TMEM163, GSTP1, TUSC3, TRIM45, CHST2, TAGLN, SHISA6, TUBA1A, MARVELD1, SLC7A14, CPT1C, GAD1, TMTC2, GFPT2, MGAT3, ZC3HAV1L, P2RX1, GLB1L2, CCDC74B, SACS, LHCGR, CERKL, VGLL3, PCYOX1L, LIPI, SPON1, MGAM, KALRN, CNTNAP1, NPTXR, PLCE1, UGT8, ANO2, ARHGEF25, EDN1, N4BP3, KBTBD8, PRSS23, SELENOM, LCA5, TMOD2, ERC2, CHST10, RIMKLB, GABRP, KIF5A, SPATA17, SH2D3C, NAV3, NT5DC2, OPHN1, DNAH17, PCNX2, ADAMTS9, ULBP3, SSUH2, AVPR2, KLK11, GBGT1, APOD, HFM1, DSEL, CFAP54, SEMA3B, TMPRSS2, SCTR, HS3ST1, PDE1A, RRAS, ABLIM3, ZNF738, GAL3ST1, IGDCC4, PODN, VNN2, SH3TC2, CDS1, ELAPOR1, M1AP, ZNF431, THBS1, ZNF365, MAB21L1
